Paper: PMC7512008
Source: Rummagene, which extracts columns of genes from supplementary tables. Genes are given as human symbols even where the study used another organism, and not in the table's order.

Column: v1.xml-Table_2-SAA_receptor
Genes (5): FPR2, NDP, SCARB1, TLR2, TLR4

Column: v1.xml-Table_3-Chemokine_induced
Genes (9): CCL1, CCL17, CCL2, CCL20, CCL3, CCL4, CCL5, CXCL10, CXCL8

Column: v1.xml-Table_3-SAA_receptor
Genes (6): CD36, FPR2, NDP, SCARB1, TLR2, TLR4
